Gene lists read by software from the paper's tables and supplementary files (Rummagene). Names were converted to human gene symbols, whatever the organism studied; row order is not kept.

Genes (9): CCN3, CHGB, DCN, FEV, MDK, MGP, S100A10, SPP1, STMN1
Column: CAS-114-1986-s001.docx-0-Antibodies
Caption: built and processed for sequencing and analyses. The detailed protocol is given in Appendix **S1**  Appendix S1  Click here for additional data file

Genes (14): CCN3, CHGB, DCN, FEV, GAPDH, GCG, GHRL, INS, MDK, NEUROG3, PPY, SPP1, SST, STMN1
Column: CAS-114-1986-s001.docx-1-Primers
Caption: built and processed for sequencing and analyses. The detailed protocol is given in Appendix **S1**  Appendix S1  Click here for additional data file

Paper: PMC10154873
